Paper: PMC7593776
Source: Rummagene, which extracts columns of genes from supplementary tables. Genes are given as human symbols even where the study used another organism, and not in the table's order.

Column: MD-011-C9MD00519F.nxml--Kinase
Caption: approach identified MR1 (Fig. 1A) that has been experimentally validated against five kinase targets (**Table 1**)  Summary of the kinase targets investigated in this studyRSK2MELKERK2MST3JAK2
Genes (5): JAK2 MAPK1 MELK RPS6KA3 STK24
